Source: Rummagene, which extracts columns of genes from supplementary tables. Genes are given as human symbols even where the study used another organism, and not in the table's order.

Genes (41): ABCA7, ABI3, ACE, ADAM10, ADAMTS1, ADAMTS4, ALPK2, ANKRD31, APH1B, APOE, BIN1, CASS4, CD2AP, CD33, CLNK, CLU, CNTNAP2, CR1, EPHA1, FERMT2, HESX1, HLA-DRB1, IL34, INPP5D, IQCK, KAT8, MEF2C, MEIOSIN, MS4A6A, NME8, NYAP1, PICALM, PLCG2, PTK2B, SCIMP, SLC24A4, SORL1, SPI1, SPPL2A, TREM2, TREML2
Column: 40035_2020_215_MOESM1_ESM.docx-0-GWS_Gene_Locus
Caption: was used to investigate associations of 34 established AD risk variants [19, 40–43] (Table **S1**)  Additional file 1: Table S1. Genetic variants used for associations with lipid and protein modules. Table S2. Top 10 drivers in five selected lipid modules. Table S3. Selected lipid modules and annotation. Table S4. Top 10 drivers in five selected protein modules. Table S5. Summary of gene set enrichment analyses and gene ontology enrichment analysis of protein modules. Table S6. Correlations between lipid modules/protein modules and AD genetic variants. Figure S1. Preservation summary plots for AD, MCI and control sub datasets in lipidomics dataset. Figure S2. Preservation summary plots for AD, MCI and control sub datasets in ANM proteomics dataset. Figure S3. Dendrogram and cross-tabulation based comparison of modules in ANM and ART protein cohort networks. Figure S4. A. Cluster dendrogram of weighted lipid correlation network analysis and the number of lipid features in each module; B. Cluster dendrogram of weighted protein correlation network analysis and the number of proteins in each module. Figure S5. Scatter plots of module membership versus lipids/proteins-diagnosis correlation. Figure S6. Scatter plots of eigenlipids correlation with ROD. Figure S7. Scatter plots of eigenlipids correlation with brain atrophy measures. Figure S8. Scatter plots of lipid module membership versus lipids-phenotypes correlation. Figure S9. DAGs summarize biological processes in five protein modules. Figure S10. Scatter plots of eigenproteins correlation with brain atrophy measures. Figure S11. Scatter plots of protein module membership versus proteins-phenotypes correlation. Figure S12. Scatter plots of protein module membership versus proteins-phenotypes correlation. Figure S13. Correlation networks for lipid greenyellow module and protein lightcyan module. Figure S14. Correlation networks for lipid darkturquoise module and protein lightgreen module

Genes (11): ABCA7, ANKRD31, APOE, CASS4, CR1, IL34, IQCK, MEF2C, MS4A6A, NDUFAF6, PICALM
Column: 40035_2020_215_MOESM1_ESM.docx-5-Locus

Paper: PMC7504646
